Paper: PMC7226676
Gene lists read by software from the paper's tables and supplementary files (Rummagene). Names were converted to human gene symbols, whatever the organism studied; row order is not kept.

Column: v1.xml-Table_1-Targets
Genes (11): AURKA, AURKB, CDC7, CDK1, CDK2, CDK4, CDK6, CHEK1, PDK1, PLK1, PRKCA
